Paper: PMC13518410
Gene lists read by software from the paper's tables and supplementary files (Rummagene). Names were converted to human gene symbols, whatever the organism studied; row order is not kept.

Column: 12072_2026_11121_MOESM2_ESM.xlsx-Table_S21-Table_S21_MAGMA_analysis_of_healthy_dietary_pattern-related_metabolic_signatures; 12072_2026_11121_MOESM2_ESM.xlsx-Table_S21-Unnamed_6
Genes (40): FTH1 KANSL1 AFG2B LENG1 BEST1 SLC34A1 AGPAT1 SAMM50 ZNF335 ARL14EP LTA TMC4 PDXDC1 NTAN1 PNPLA3 MYRF DAGLA CETP STH FADS3 ATP6V1G2 LIPC CRHR1 RAB3IL1 COXFA4L3 NUP93 LPL PRRT1 SPPL2C FEN1 PCIF1 PLTP ALDH1A2 PPT2 FADS1 TMEM258 MAPT BMERB1 FADS2 GATM

Column: 12072_2026_11121_MOESM2_ESM.xlsx-Table_S21-Unnamed_8
Genes (55): WNT3 DOCK7 ZNF335 FADS3 REEP3 FADS1 LPL CETP SAMM50 STH APOC4 NTAN1 PDXDC1 MYRF TMEM258 SEPTIN2 FARP2 FTH1 BMERB1 TMC4 DAGLA DGAT2 RAB3IL1 PBX4 KANSL1 MYH11 MOGAT2 BEST1 SYT7 CLPTM1 UVRAG RER1 MAPT ANGPTL8 MRPL21 RRN3 PNPLA3 NPIPA5 CPT1A LIPG JMJD1C FADS2 FEN1 SPPL2C LIPC SAXO4 ALDH1A2 NSF MAU2 CRHR1 SUGP1 PCIF1 NRBF2 USP1 ARL17B

Column: 12072_2026_11121_MOESM2_ESM.xlsx-Table_S21-Unnamed_14
Genes (54): CLPTM1 MRPL21 NRBF2 JMJD1C APOC4 SAMM50 DAGLA MOGAT2 MYRF RRN3 CETP MAU2 CPT1A TMC4 LIPC DGAT2 USP1 MYH11 ALDH1A2 STH PNPLA3 SPPL2C FADS2 ANGPTL8 FARP2 LPL SUGP1 ZNF335 NPIPA5 RER1 KANSL1 FADS3 SYT7 DOCK7 CRHR1 PDXDC1 SAXO4 NTAN1 ARL17B BMERB1 RAB3IL1 TMEM258 REEP3 FEN1 NSF PCIF1 FTH1 LIPG MAPT PBX4 UVRAG BEST1 WNT3 FADS1

Column: 12072_2026_11121_MOESM2_ESM.xlsx-Table_S21-Unnamed_16; 12072_2026_11121_MOESM2_ESM.xlsx-Table_S21-Unnamed_22
Genes (45): GSTM2 TRIM54 APOE EIF2B4 PNPLA3 FEN1 SAMM50 GCKR IFT172 CTSA KRTCAP3 PCIF1 APOA5 NRBP1 ZPR1 LMF1 GPN1 SLC4A1AP FNDC4 PPM1G SNX17 MPV17 GPAM ACADVL AGER ZNF512 NEURL2 APOC1 MMP9 DNAJC5G NTAN1 ACOT8 TMEM258 FADS2 ZNF513 AGPAT1 ZSWIM1 SPATA31H1 IGHMBP2 BUD13 ZNF335 PLTP MTARC1 FADS1 GTF3C2

Column: 12072_2026_11121_MOESM2_ESM.xlsx-Table_S21-Unnamed_24; 12072_2026_11121_MOESM2_ESM.xlsx-Table_S21-Unnamed_30
Genes (53): MMP9 SNX17 ZSWIM3 SPATA31H1 SLC4A1AP NEURL2 MYRF FNDC4 ACOT8 EIF2B4 FADS1 DNAJC5G PPM1G NRBP1 AGER SNX21 FEN1 ZNF513 PDXDC1 TRIM54 ZNF335 ZSWIM1 IFT172 FADS2 PLTP CTSA WFDC13 CD40 SAMM50 TMEM258 ZNF512 TNNC2 NTAN1 PCIF1 RNF5 LIPC YWHAB APOC1 GCKR GPN1 NCOA5 SLC12A5 FAM81B ALDH1A2 APOE PNPLA3 CALU WFDC2 GTF3C2 KRTCAP3 PNMA1 MPV17 OPN1SW

Column: 12072_2026_11121_MOESM2_ESM.xlsx-Table_S21-Unnamed_32
Genes (61): FNDC4 MYBPC3 RNF5 CTSA NOTCH4 WFDC8 MYRF FADS3 NEURL2 ACP2 MPV17 PRRT1 ZNF335 SEPTIN2 SLC4A1AP PLTP GPN1 ZSWIM1 MMP9 LIPC PPT2 CERT1 ZNF512 FADS2 ARL14EP SAMM50 NCOA5 ACOT8 PNPLA3 TMEM258 EIF2B4 PCIF1 NRBP1 GTF3C2 AGER DNAJC5G GCKR FEN1 PPM1G RANBP17 SNX17 PDXDC1 TNNC2 ZNF513 CETP TRIM54 SPATA31H1 FADS1 SNX21 RAB3IL1 IFT172 ALDH1A2 DDB2 LPL MLXIPL ZSWIM3 AGPAT1 NTAN1 KRTCAP3 GPSM3 WFDC13

Column: 12072_2026_11121_MOESM2_ESM.xlsx-Table_S21-Unnamed_38
Genes (61): MLXIPL SNX17 SAMM50 RNF5 WFDC13 NTAN1 AGPAT1 DDB2 PCIF1 RANBP17 CETP RAB3IL1 NOTCH4 NEURL2 NRBP1 CERT1 GTF3C2 ZNF512 MYBPC3 MPV17 IFT172 ZNF335 GPSM3 WFDC8 KRTCAP3 FADS3 FADS1 AGER PPM1G ZNF513 TNNC2 CTSA EIF2B4 PNPLA3 TRIM54 SPATA31H1 PRRT1 ACP2 FADS2 PDXDC1 DNAJC5G SNX21 PPT2 ZSWIM1 ARL14EP MYRF FEN1 SLC4A1AP TMEM258 PLTP GCKR ALDH1A2 ZSWIM3 FNDC4 RFLNA NCOA5 ACOT8 LIPC GPN1 MMP9 LPL

Column: 12072_2026_11121_MOESM2_ESM.xlsx-Table_S21-Unnamed_40
Genes (61): LTA DAGLA IGHMBP2 MARF1 MRGPRF SAMM50 KANSL1 APOC1 ZPR1 AGPAT1 MYH11 RRN3 TMEM258 ZNF335 FADS2 BMERB1 DOCK7 MMP9 MYRF RASIP1 PCIF1 FEN1 BUD13 APOA5 SUGP1 MAU2 USP1 CRHR1 RELB FADS3 BEST1 TM6SF2 RNF5 ALDH1A2 MRPL21 MAPT MAMSTR PBX4 NPIPA5 STH GSTM2 SPPL2C PDXDC1 PPT2 APOC4 APOC2 PRRT1 NTAN1 RAB3IL1 DGAT2 CLPTM1 PNPLA3 LIPC AGER IZUMO1 CPT1A ATP6V1G2 FTH1 PLTP FADS1 GATAD2A

Column: 12072_2026_11121_MOESM2_ESM.xlsx-Table_S21-Unnamed_46
Genes (63): DGAT2 APOA5 RELB MAU2 PBX4 SPPL2C GATAD2A CLPTM1 RAB3IL1 FADS2 APOC2 GSTM2 MYH11 LTA RNF5 DAGLA LIPC RRN3 SAMM50 APOC1 BEST1 APOC4 FADS1 FADS3 AGPAT1 ATP6V1G2 SUGP1 PPT2 BORCS8-MEF2B NPIPA5 MARF1 MMP9 MAMSTR USP1 FEN1 RASIP1 PCIF1 MRPL21 NTAN1 PRRT1 MYRF ZNF335 ZPR1 MEF2B KANSL1 MAPT AGER CPT1A IZUMO1 TM6SF2 BUD13 STH CRHR1 MRGPRF ALDH1A2 FTH1 IGHMBP2 DOCK7 TMEM258 PNPLA3 PLTP PDXDC1 BMERB1

Column: 12072_2026_11121_MOESM2_ESM.xlsx-Table_S21-Unnamed_48; 12072_2026_11121_MOESM2_ESM.xlsx-Table_S21-Unnamed_54
Genes (58): FEN1 APOC3 ACADVL PHF23 CETP ZPR1 RAB3IL1 PRRT1 GCKR TMEM258 PCIF1 SLC2A4 EIF2B4 SLC13A5 IFT172 APOE PPT2 FADS3 MPV17 PNPLA3 SNX17 DNAJC5G FADS1 MMP9 TOMM40 APOC1 PLEKHH3 KRTCAP3 RNF5 DLG4 FNDC4 GPSM3 SLC4A1AP MTARC1 AGPAT1 BUD13 SAMM50 AGER FADS2 SPATA31H1 DAGLA MYPN PPM1G GTF3C2 MYRF AHSG APOA5 IGHMBP2 LMF1 ZNF512 APOA1 PLTP ZNF513 PBX2 ZNF335 NRBP1 TECTB GPAM

Column: 12072_2026_11121_MOESM2_ESM.xlsx-Table_S21-Unnamed_56; 12072_2026_11121_MOESM2_ESM.xlsx-Table_S21-Unnamed_62
Genes (51): GSTM2 BMERB1 PCIF1 APOC1 PNPLA3 NEURL2 RELB FADS3 FADS1 ABCA1 GCKR ALDH1A2 SNX17 FEN1 CLPTM1 APOC2 PNMA1 TMEM258 SNX21 RAB3IL1 GPAM ZSWIM3 NTAN1 AGER PDXDC1 APOE PLTP BUD13 CTSA MPV17 MMP9 MYPN APOC4 APOA5 ZPR1 CETP APOB EIF2B4 ACOT8 CATSPER2 GTF3C2 TOMM40 MYRF ZNF335 FADS2 AGPAT1 LIPC SPRYD4 ZSWIM1 YWHAB SAMM50

Column: 12072_2026_11121_MOESM2_ESM.xlsx-Table_S21-Unnamed_64; 12072_2026_11121_MOESM2_ESM.xlsx-Table_S21-Unnamed_70
Genes (89): PCIF1 MON1A PYGB CPS1 GPBP1L1 INSR GPN1 TMEM69 SLC4A1AP DAGLA IP6K1 BSN ACOT8 CDHR4 GCKR MYRF XRCC3 FADS3 TRIB1 SLC22A3 TRAIP KLC1 FADS1 PPM1G EIF2B4 PNPLA3 BABAM2 APEH LIPC ZNF335 SLCO1B1 FADS2 PLTP CCDC17 BUD13 GINS1 SPATA31H1 CKB APOC1 APOA5 APOB CAMKV TEKT1 NASP ABHD12 SNX17 APOE ZPR1 SUOX KLHL27 GLDC AMT ENTPD6 UBA7 ZNF513 CTSA MAST2 SLC13A5 ZSWIM1 TMEM258 MST1R DAG1 LPL GMPPB IFT172 TNNC2 SUPT7L PIK3R3 CETP ALDH1A2 MST1 GTF3C2 MARK3 KRTCAP3 MMP9 DNAJC5G RNF123 NEURL2 FEN1 PPM1K TRIM54 FNDC4 NRBP1 AMIGO3 RAB3IL1 SAMM50 ZNF512 DGAT2 MPV17

Column: 12072_2026_11121_MOESM2_ESM.xlsx-Table_S21-Unnamed_72; 12072_2026_11121_MOESM2_ESM.xlsx-Table_S21-Unnamed_78
Genes (48): PLTP SLC4A1AP PPM1G YWHAB NEURL2 DNAL1 ZSWIM1 TRIM54 GLS2 GINS1 LMF1 KRTCAP3 GPN1 APOB ZNF513 IFT172 EIF2B4 NANP GTF3C2 SAMM50 ZNF335 APOC1 ZSWIM3 PNMA1 APOE CTSA FNDC4 LIPC TNNC2 SPRYD4 PCIF1 GCKR SNX21 ZNF512 SNX17 PNPLA3 ABHD12 MPV17 NCOA5 DNAJC5G PYGB MMP9 NRBP1 SPATA31H1 ALDH1A2 AGER WFDC13 ACOT8
